Paper: PMC10571458
Gene lists read by software from the paper's tables and supplementary files (Rummagene). Names were converted to human gene symbols, whatever the organism studied; row order is not kept.

Column: 13073_2023_1242_MOESM3_ESM.xlsx-S7-Driver_genes-Table_S7_Lists_of_driver_genes_that_are_found_to_be_lost_or_gained_in_prostate_cancer
Caption: 6000 machines with S4 reagents (Novogene). Sequenced reads were aligned to human genome reference hg**3**  Additional file 3: Supplementary tables S4-S9 (Excel Doc B)
Genes (52): RB1, ZBTB16, ATM, TDG, FANCF, KDM6A, MSH2, MLH1, RAD51B, FBXW7, CDKN2A, RYBP, CHEK2, PPP2R2A, BARD1, CDKN1B, ERCC1, NCOR2, BRIP1, ERCC5, CHEK1, KMT2D, PTEN, FANCE, ERCC3, ATR, ERCC4, APC, ERCC2, RAD51D, CDK12, CHD1, TP53, ASXL1, NKX3-1, FANCD2, ZNRF3, FANCA, NCOR1, PIK3R1, ZFHX3, KMT2C, BRCA1, MED12, PALB2, RAB3B, FANCG, RAD51C, FANCC, MSH6, BRCA2, ARID1A

Column: 13073_2023_1242_MOESM3_ESM.xlsx-S7-Driver_genes-Unnamed_1
Caption: 6000 machines with S4 reagents (Novogene). Sequenced reads were aligned to human genome reference hg**3**  Additional file 3: Supplementary tables S4-S9 (Excel Doc B)
Genes (37): BARD1, HSD3B1, MDM4, AKT2, BRIP1, EPGN, CCND1, AKT3, KRAS, ERBB2, PIK3CB, CDK4, ERBB4, FOXA1, ESR1, AKT1, NCOA2, MDM2, BMI1, AR, MYCN, CHEK1, BRAF, RAB3B, HRAS, PIK3CA, MAP3K1, MYC, PPP2R2A, EGFR, MET, MTOR, GSK3B, NKX3-1, ACP3, CDK6, NRAS

Column: 13073_2023_1242_MOESM3_ESM.xlsx-S8-GP5_druggability-Unnamed_2
Caption: 6000 machines with S4 reagents (Novogene). Sequenced reads were aligned to human genome reference hg**3**  Additional file 3: Supplementary tables S4-S9 (Excel Doc B)
Genes (15): EGFR, CCND1, EPHA5, MUC16, CDK4, ESR1, MET, AR, KRAS, AKT1, CDK12, MDM2, ABCC3, PIK3CA, GSK3B

Column: 13073_2023_1242_MOESM3_ESM.xlsx-S9-GP12_druggability-Unnamed_2
Caption: 6000 machines with S4 reagents (Novogene). Sequenced reads were aligned to human genome reference hg**3**  Additional file 3: Supplementary tables S4-S9 (Excel Doc B)
Genes (9): ESR1, KRAS, PTEN, AKT1, TP53, MET, HRAS, BRCA2, BRAF
